Source: Rummagene, which extracts columns of genes from supplementary tables. Genes are given as human symbols even where the study used another organism, and not in the table's order.

Genes (46): AKT2 AKT3 AP1AR ATRX BIRC3 BRCA1 CDC27 CDH4 CDKN2B DLL3 EGFR EGR1 EGR3 EN2 EOMES EYA1 FAM110C FGFR1 FGFR2 GAS2 H3-3A HEY2 HIF1AN KMT5B KMT5C KRAS MDM4 MEIS1 NEUROD1 NR2E1 NTRK2 NTRK3 OLIG1 OLIG2 PDGFRB PPM1D SHROOM2 SMARCA4 SUZ12 TXN2 VEGFA ZIC1 ZIC2 ZIC3 ZIC4 ZNF24
Column: 12885_2015_Article_1939.nxml--Gene
Caption: 3. We also investigated which molecular processes were regulated by subset-specific genes using GOrilla [5**1**]  Selected genes predicted to be differentially expressed in a specific astrocytoma gradeH3F3AMEIS1NEUROD1EOMESZIC1ZIC4EGR1EN2EGR3CDKN2BNTRK2HIF1ANSUV420H1KRASZIC2SUZ12SUV420H2OLIG1OLIG2ATRXZIC3FAM110CHEY2NR2E1EYA1GAS2DLL3CDH4SHROOM2AP1ARCDC27PPM1DZNF24TXN2AKT3MDM4PDGFRBVEGFAEGFRFGFR1FGFR2BIRC3ERRB2NTRK3BRCA1AKT2SMARCA4

Paper: PMC4682229
